Paper: PMC10540238
Gene lists read by software from the paper's tables and supplementary files (Rummagene). Names were converted to human gene symbols, whatever the organism studied; row order is not kept.

Column: v1.xml-Table_3-Gene_name
Genes (11): ADAMTS9, CNTN2, DSN1, FBXO27, FOXI2, KLRG1, MAPK6, PPP2R1A, PRRC2A, TRAF3IP2, ZNF526
